Paper: PMC10647096
Gene lists read by software from the paper's tables and supplementary files (Rummagene). Names were converted to human gene symbols, whatever the organism studied; row order is not kept.

Column: 12920_2023_Article_1640.nxml--Gene
Caption: As a result of deep-depth WES with 137–**2**  Somatic genetic variants detected using target capture sequencingLY75-LY75-CD302EFCAB6HRASLSUBR5MYCNOTCH1
Genes (5): NOTCH1, PLAAT1, EFCAB6, MYC, UBR5
